Paper: PMC5453331
Gene lists read by software from the paper's tables and supplementary files (Rummagene). Names were converted to human gene symbols, whatever the organism studied; row order is not kept.

Column: supp_gr.217075.116_Supplemental_Table_S1.xls-Feuil1-Unnamed_0
Caption: Supplemental Material
Genes (47): RORA, CTCF, HDAC3, EP300, SREBF2, FOXA1, FOXA2, HNF4A, SREBF1, ESRRA, CREBBP, NCOR1, GATA4, NR1H3, PKNOX1, CRY2, RARA, CREB1, NFIL3, REST, CRY1, NR3C1, NCOR2, BMAL1, USF1, CLOCK, GABPA, NR5A2, ONECUT1, PER1, NR1D2, CEBPB, STAG1, MTOR, RAD21, HNF1A, PPARA, NPAS2, RARB, NR1H4, STAG2, NR1D1, CEBPA, POLR2B, CBX5, RXRA, PER2

Column: supp_gr.217075.116_Supplemental_Table_S1.xls-Feuil1-Unnamed_1
Caption: Supplemental Material
Genes (31): RORA, BMAL1, CEBPB, RARB, HNF4A, PER1, POLR2B, GATA4, PPARA, CEBPA, FOXA1, CLOCK, RXRA, HNF1A, CREB1, GABPA, STAG2, PER2, CRY1, RARA, USF1, CRY2, NR1H4, MTOR, NR1D2, FOXA2, CTCF, STAG1, NPAS2, RAD21, HDAC3

Column: supp_gr.217075.116_Supplemental_Table_S2.xls-Feuil1-MGI_Symbol
Caption: Supplemental Material
Genes (22): CEBPA, NFIA, NRIP1, RXRG, CEBPB, SOX3, HNF1A, GATA4, RREB1, KDM1A, MED23, NR3C1, TFCP2, SMARCC2, BHLHE40, CHD9, SAFB2, PROX1, RXRB, FOXJ3, HDAC1, BRD2
